Paper: PMC9742283
Source: Rummagene, which extracts columns of genes from supplementary tables. Genes are given as human symbols even where the study used another organism, and not in the table's order.

Column: fpain-03-1021963.nxml--Genes
Caption: Figure 3 depicts the magnitude of methylation differences between low and high stigma individuals. **Table 2**  Top 20 differentially methylated loci between low vs. high stigmaLOC107986394LMX1AAADACL4RFLNAFOXP2STK38LOC105370112LOC105373667SSTR5ZFP3GAS7IL22RA1EHMT1ANAPC5LOC105377614C22orf34LOC112268205STK32ASUN5LOC105375763
Genes (13): AADACL4, ANAPC5, EHMT1, FOXP2, GAS7, IL22RA1, LMX1A, RFLNA, SSTR5, STK32A, STK38, SUN5, ZFP3
